Paper: PMC6528257
Gene lists read by software from the paper's tables and supplementary files (Rummagene). Names were converted to human gene symbols, whatever the organism studied; row order is not kept.

Column: 12967_2019_1904_MOESM1_ESM.docx-4-Variables
Caption: CN-AML patients from other GEO datasets (GSE**1**)  Additional file 1. Additional tables
Genes (13): CEBPA, DNMT3A, FLT3, IDH1, IDH2, KRAS, NCALD, NPM1, NRAS, PTPN11, RUNX1, TET2, WT1

Column: 12967_2019_Article_1904.nxml--Variables
Caption: (DNMT3A, FLT3, mutation vs. wild type) for multivariate analysis of EFS and OS (Table **2**)  Multivariate analysis for EFS and OS of TCGA CN-AML patientsLowerEFSDNMT3AFLT3NCALDOS
Genes (5): DNMT3A, EFS, FLT3, MID1, NCALD
